Paper: PMC9580729
Source: Rummagene, which extracts columns of genes from supplementary tables. Genes are given as human symbols even where the study used another organism, and not in the table's order.

Column: Table_2.XLS-Sheet0-nnnnc
Caption: Click here for additional data file
Genes (168): CD247 GDF5 IFITM10 ACKR5 PSMD12 SLC37A4 GLP1R PTEN E2F5 TAF5L ACVR1B RPL31 SIRT1 PDGFC PSMA2 PIN1 CDKN2B PTGDR TRIM25 NRXN2 MMP9 GPX8 TIMM9 ANP32A MAFF PGM5 MRAS PIM1 PABPN1 NFKBIB H2AZ1 GTF2H1 BDH2 MAGOH PIWIL2 SRR SOX4 ARFIP2 FOXO1 CYP4X1 ETS2 USP38 ETS1 NUDT4 FOSB POLA2 CHRM1 PPP1R8 ZNF331 RNF41 CMKLR1 KCNJ2 RCOR3 SLC6A1 EMP1 ENAH TGFB2 EPHA10 DSTYK KCNJ11 EHHADH DAXX HDAC11 UBTF IL36RN SOST RRM2 WNT10B NDRG1 GPR26 PAIP2 MDH1 DHFR2 EXOSC10 HNRNPA1 LEP TJAP1 TRH RAB27A CRLS1 GJA5 LAT2 SLC38A1 AGO1 SAP30L ENSA NKX6-1 TJP1 ATF6B WIPF1 MDM4 TMLHE ACO1 VTI1A TTK DHX29 RFC2 SYT2 NFE2L2 FOXM1 CAPN8 LMTK2 PHF19 PARP2 GRM3 SNRPD1 ARID4B RB1 LRRTM2 IL31 SH2D1A FGF7 PACSIN1 TOB1 GRK4 RASA1 IGFBP4 BCAS2 CSTF1 P2RX6 SPR DNAJB2 MRM2 HEXB GREM1 GPRC5B NDUFA5 CBLL1 DBN1 ACP2 CENPQ DNAJB12 BRK1 CTSK TWF1 DCX MAFK MAP3K5 SEMA3A KLK2 KCNN4 CSNK2B CAP1 GPR68 HSPA12B CFL2 GPR78 KRT73 SELENOT MECP2 MAFG CDC25A DYRK4 GPKOW OTX1 CACNG6 SOX5 DHCR24 CIAO2A DNAJC19 CSPG5 NEK2 MIS12 PYCR2 LILRB4 ARRB2 ADAM7 PLA1A
